Paper: PMC7988464
Gene lists read by software from the paper's tables and supplementary files (Rummagene). Names were converted to human gene symbols, whatever the organism studied; row order is not kept.

Column: main.nxml--Associated_gene_or_loci
Caption: to identify 24 events that were strongly concordant with CTG18.1 expansion status and FECD (**Table 4**)  Dysregulated pre-mRNA splicing events associated with CTG18.1 expansion-mediated Fuchs endothelial corneal dystrophy (FECD). RNA-Seq data generated from corneal endothelial tissues isolated from FECD patients and controls was analysed with MISO (Mixture of Isoforms) to identify dysregulated pre-mRNA splicing events. PCR was used to valid MISO-identified events in independent corneal endothelial tissues from FECD patients and controls. In total, 24 events were strongly concordant with CTG18.1 expansion status in Fuchs endothelial corneal dystrophyUpstream (5′) exonABI1ADD3AKAP13aTSPOAP1CD46CLASP1COPZ2EXOC1FGFR1GOLGA2INF2ITGA6KIF13AKIF13AaMBNL1abMBNL2bMYO6NHSL1NUMA1bPLEKHM2PPFIBP1SCARB1SYNE1VEGFA
Genes (8): ZEB1, TCF4, SLC4A11, LAMC1, LOXHD1, COL8A2, AGBL1, KANK4

Column: main.nxml--Gene
Genes (19): SCARB1, GOLGA2, ITGA6, CLASP1, CD46, MYO6, INF2, VEGFA, EXOC1, SYNE1, ABI1, PPFIBP1, TSPOAP1, FGFR1, KIF13A, PLEKHM2, NHSL1, ADD3, COPZ2
